Gene lists read by software from the paper's tables and supplementary files (Rummagene). Names were converted to human gene symbols, whatever the organism studied; row order is not kept.

Genes (736): CD74, ANGPTL4, IL16, CDKN2A, TNFRSF11A, GNG4, ESR1, MS4A4A, HRAS, HSD11B1, NGFR, MRC1, TAP2, NCAM1, TNF, BBS1, C1QB, TPI1, IL10, VTCN1, LYZ, FZD9, HLA-DRB1, PTGS2, NFAM1, RELA, ERBB2, SBNO2, OASL, ADGRE1, RUNX3, VCAN, CD274, HLA-C, LILRB4, CXCL8, NCR1, PPARG, CCNO, RASAL1, MAP3K7, PDCD1, CD36, CXCL16, MXI1, BCAT1, ITGAE, IKBKB, CSF2, LILRA1, CDH2, TBXAS1, SIRPA, AREG, WNT11, CXCL3, BRCA1, TNFRSF10C, BATF3, RPS6KB1, PRF1, CCNA1, SPRY4, GPR160, TYMP, CTLA4, FAP, SOX2, GNLY, ENTPD1, TNFSF13B, GAS1, TNFRSF1A, CXCR3, WDR76, PTPRC, CCL20, FAM124B, LTB, EPCAM, CSF1R, STAT3, TLR7, SELL, GZMH, FCAR, MYC, B2M, ATF3, PLOD2, DIPK2B, CD96, WNT7B, PVRIG, SIGLEC5, NOD2, PSMB5, KIT, FOXP3, GMIP, ATM, IFT70A, NT5E, NFKBIA, PROM1, BRCA2, PIK3R1, IL18R1, MAGEC2, GOT1, DLL1, MFGE8, C1QA, FADD, UBE2T, RORC, TLR9, TRAF1, HLA-DQB1, HDAC11, FAS, HERC6, CXCL1, AQP9, ZAP70, IFI27, RAD51, IL1B, TLR8, TGFB3, ICAM3, FPR3, KAT2B, PARP4, ITGA6, KIR2DL3, BCL6B, RB1, TGFB2, IFIT1, KIR3DL1, FBP1, TNFRSF18, ACVR1C, IFI16, CCL22, PDZK1IP1, TNFRSF14, MELK, IL21R, HLA-DQA2, PMS2, DPP4, ID4, HLA-DOA, GBP1, MMP7, PTCD2, VCAM1, FYN, S100A12, PTGER4, CDK2, APOL6, FLT1, NLRC5, TNFRSF25, SMAP1, TLR2, CXCR2, IL10RA, KRAS, LDHB, CSF3, PDK1, MET, BRD3, CPA3, BIRC5, IRF3, BAD, LAG3, PGPEP1, SAMSN1, ZEB2, IER3, DUSP2, WNT5B, HLA-E, IHH, KLRD1, CCL7, CGAS, NOTCH1, MAGEB2, TNFSF4, FASLG, IL7R, CSF2RB, VEGFC, LCK, RBL2, CD3D, TLR5, MAPK10, HMGB1, NECTIN1, DUSP5, EXO1, IL6R, SYK, LAIR1, IFI35, PFKFB3, CD86, TRAT1, JAK3, CD7, GPSM3, NFKB2, HLA-DOB, ITGAV, IRF8, E2F3, TNFSF9, STAT4, IFNAR1, JAK2, GZMB, COL11A1, ICOSLG, ARG2, CDH11, IL34, REN, SELP, FGFR1, PIK3CA, HLA-DMA, ICOS, CD38, GIMAP6, PIK3CG, PSMB9, IFIT2, CD44, CXCL11, CD40, DLL4, CD8A, IFITM2, CD8B, NLRP3, SFRP4, C5AR1, FGF13, CENPF, CEBPB, COXFA4L2, GIMAP4, WNT2, TNFSF8, IL11, RELB, MAGEC1, RAD51C, STING1, HDC, LTBP1, ITGAL, CD28, KIR3DL2, MMP9, ADAM12, CD300A, SOX11, IFNG, BMP2, LILRB2, LILRA5, CEACAM3, EGFR, GLUL, ICAM2, RIPK1, MTOR, BTLA, VHL, LAMB3, STAT1, MX1, CD2, CCND3, HLA-DMB, HLA-DPB1, CTNNB1, KLRK1, CXCL5, CYBB, ANGPT1, RELN, MS4A1, TNFRSF11B, PC, THBD, CD47, BAX, PFKM, MSH6, ULBP2, IFNA1, CCR4, CST2, VEGFA, COL6A3, CD27, FCGR1A, FPR1, SAMD9, RNLS, CD4, CD84, TBX21, SIRPB2, TWF1, SFXN1, PSMB8, TGFBR1, CASP1, CXCL9, PDGFA, MICB, TWIST1, NOTCH2, GLS, BCL2L1, FLNB, CSF1, ITGA2, MS4A6A, FCGRT, CCL19, F2RL1, HES1, FCGR2A, TNFSF12, CDC25C, PLA1A, RIPK2, IGF2R, TAPBPL, SIGLEC8, IL11RA, PIK3CD, BIRC3, TGFBR2, STC1, CD69, IRF1, INHBA, EIF4EBP1, ANLN, ALDOA, POLD1, JAG2, EIF5AL1, CD163, MSH2, WNT10A, ISG15, EIF2AK2, NF1, APOE, TRIM21, NFKB1, TCF3, OLFML2B, PF4, CXCR6, CES3, IFITM1, CXCL13, PVR, SGK1, CCL13, S100A9, CD19, S100A8, CD58, ROBO4, HNF1A, TAPBP, WNT4, DDB2, HDAC4, SLC2A1, CD3E, IL18, OLR1, CD79B, API5, CCNB1, TGFB1, NECTIN2, BLK, MICA, HMGA1, C2, RIPK3, IL2RA, PIK3R5, AKT1, MMRN2, PECAM1, TNFSF13, TNFRSF4, HDAC5, UBE2C, FCN1, HLA-F, HLA-B, IRF2, CD247, BCL2, C7, LILRA3, TAP1, ITGAM, PARP12, GLUD1, PRKX, DAB2, IFNGR2, CLEC14A, MLH1, ARID1A, NKG7, OTOA, SELE, LAMC2, CD70, COL17A1, ITGA4, FUT4, EIF2B4, JAK1, EGR1, RSAD2, SERPINA1, HLA-DRB5, FGF9, TPM1, WNT3A, ITGB8, CXCR4, CXCL14, CLEC4E, SNCA, PIAS4, SHC2, CD244, GHR, MAML2, PRLR, CCL2, SERPINB5, BID, KDR, TDO2, IL2, TNFRSF10B, TAF3, RAD50, IL33, GLI1, PRKAA2, TIE1, CD3G, C5, CDKN1A, COL11A2, CBLC, CD80, HLA-DRA, CCND2, ARNT2, GBP4, FANCA, CX3CL1, CD5, HLA-DPA1, LAMA1, UBA7, HDAC3, NBN, PPARGC1B, IL32, COMP, ADM, LGALS9, BBC3, BNIP3L, PTEN, HCK, ITGB3, BAMBI, EGF, TREM1, ROCK1, GOT2, CLEC7A, CHUK, PDGFB, HK2, NFIL3, TYMS, TNFAIP6, TLR4, CDC20, IFIH1, CX3CR1, ITGAX, VEGFB, RASGRF1, MS4A2, CD48, LDHA, CD276, ITGB2, MMP1, IL24, PLA2G2A, IDO1, TNFSF18, OAS2, CASP3, ZEB1, PALMD, SIGLEC1, EOMES, VSIR, P2RY13, GPC4, PIK3R2, CD1C, CTSW, PDGFRB, AXL, TNFRSF8, NID2, JAG1, CASP8, CDKN1C, MFNG, TSLP, IRF9, GZMM, CRABP2, SLC16A1, ANGPT2, IL1R2, CD6, TP53, SLC1A5, FZD8, RPTOR, FOSL1, TICAM1, TNFRSF10D, APLNR, MAP3K8, IL6, IL12RB2, PARP9, A2M, CCL21, ELOB, CDK6, GZMK, MAP3K5, SNAI1, CNTFR, P4HA1, MRE11, ADORA2A, BLM, NEIL1, RPL23, CD40LG, TREM2, ERO1A, ALDOC, DEFB134, IL17A, MGMT, KIF2C, MAGEA12, IL15, IFNGR1, H2AX, SH2D1A, CEP55, SLC11A1, CCL18, PRKACB, CD209, CCL5, WNT2B, CCND1, CCL8, SOCS1, BRD4, DKK1, NOS2, IRF5, ARG1, FCGR2B, CTSS, CCR5, TLR3, AXIN1, GBP2, PNOC, PRR5, CDKN2B, DUSP1, CD14, SFRP1, DTX4, CXCL2, MARCO, ITGA1, IRF7, MAGEA1, GZMA, LRRC32, TNFRSF9, P4HA2, HLA-DQA1, MYD88, CD68, COL5A1, LY96, IL1A, OAS1, RRM2, WNT5A, HK1, LOXL2, TNFRSF1B, TNFSF10, CDH1, ICAM5, ROR2, STAT2, RICTOR, CCNE1, MLANA, CMKLR1, APC, OAS3, HEY1, CCL4, FGF18, CCR2, DNMT1, TLR1, SRP54, APH1B, CXCL10, CSF3R, HELLS, CASP9, ENO1, SPIB, SLC7A5, ITPK1, IRF4, CXCL12, PTPN11, EDN1, BRIP1, PKM, PDCD1LG2, NRAS, CCL14, DTX3L, DEPTOR, TNFRSF17, CXCL6, NFATC2, IL2RG, THY1, LY9, COL4A5, CDH5, HAVCR2, NFKBIE, ZC3H12A, HLA-A, CD79A, SLAMF7, TNFAIP3, BNIP3, SOX10, ICAM1, TCL1A, EZH2, FSTL3, TMEM140, PSMB10, CLEC5A, TIGIT, PRKCA, FCRL2, KLRB1, MKI67, TNKS, SPP1, RPL7A, LIF, IL1RN, MAP3K12, SERPINH1, EPM2AIP1, SREBF1, IFIT3, THBS1, IKBKG, PCK2, IL22RA1, IFI6, HIF1A, IL2RB, MYCT1, SMAD5
Column: ccr-24-2505_table_s11_suppts11.xlsx-Supplementary_Table_11-Unnamed_8

Genes (739): FLNB, IRF1, GZMK, HLA-DRB5, CD1C, PDGFA, ICAM1, EOMES, IL11RA, OAS2, BCAT1, CXCL13, MAPK10, WNT2B, ITGAX, ROCK1, CCL22, CYBB, LILRA3, ID4, CD276, NLRP3, KIR3DL1, TIGIT, HCK, IL7R, ITGB8, SFRP1, UBE2C, TCF3, MARCO, MKI67, CDK2, TCL1A, PTEN, CXCL11, CST2, MLH1, CLEC7A, TNKS, STAT2, EIF4EBP1, CXCL6, FAP, TNFSF10, CPA3, EDN1, ITGB3, FZD9, CTSS, RPTOR, CASP3, OLR1, MSH2, EZH2, ANGPT2, CCL4, COXFA4L2, CDH2, FCGRT, ALDOC, SIGLEC5, CD19, FCRL2, C2, RASGRF1, RORC, C5AR1, CXCL5, HLA-DRB1, SFRP4, ADORA2A, BLM, CD27, IRF9, PSMB10, CCR4, MX1, CD69, LDHB, MRC1, CCL5, TLR4, FGF13, TNFSF8, HLA-F, GLUD1, IL10RA, LAMB3, CD96, CGAS, TSLP, HLA-DPB1, FCAR, UBE2T, ICOS, MYD88, SELE, FCGR2B, AQP9, CLEC14A, MMP7, IL33, TBX21, BRIP1, CRABP2, EIF2B4, ADAM12, WNT7B, FSTL3, ERO1A, MAGEA12, ZEB1, IL2RA, HNF1A, SIRPA, HLA-DPA1, CD86, MXI1, LIF, PC, NOTCH2, TNFRSF10C, C1QA, CD36, CDKN2B, LY96, CCL14, FOSL1, CES3, TNFSF12, RIPK2, ARNT2, SAMSN1, SGK1, RNLS, RPS6KB1, CCL2, CXCL1, CCL7, TNFRSF9, TNF, BID, SLC11A1, ITGA2, SIRPB2, JAG1, CD2, RRM2, MAGEB2, IL1R2, JAK3, MYC, MELK, CSF1R, TPI1, IFIT1, ROBO4, STAT3, MYCT1, CDKN1C, BRCA2, DUSP5, CDK6, HRAS, SMAD5, PTCD2, CEBPB, CD47, HLA-DQA2, CCND3, FANCA, IFNAR1, TNFRSF1A, TNFAIP6, NEIL1, ERBB2, CSF3R, SHC2, HDC, APC, BAD, VCAN, MS4A2, SIGLEC8, CSF2RB, PIK3CD, COL6A3, GOT2, SOX10, CD247, EGR1, EIF2AK2, FPR3, LAMA1, BCL2L1, MICB, WNT10A, GPC4, SYK, ICOSLG, FAM124B, C5, EGF, GNG4, DLL4, SLC16A1, PARP4, OLFML2B, HLA-DRA, CCL8, CEACAM3, CDH1, RELB, PDGFRB, KLRD1, NF1, TGFBR2, TDO2, TAPBP, RSAD2, GBP1, SOX2, ITGB2, CDKN1A, ICAM5, GZMA, MAP3K5, GMIP, IRF5, PRLR, WNT5A, ATM, ITGAV, COL4A5, CDH5, KLRK1, RAD50, MAML2, IGF2R, CD4, PSMB9, S100A12, PRF1, TBXAS1, DNMT1, GNLY, HELLS, SPP1, BLK, HDAC3, RELN, LDHA, HDAC5, DEFB134, SERPINH1, IL6, COL11A1, IL2RB, NGFR, TLR5, TLR1, WNT3A, PGPEP1, IFNG, C1QB, IKBKB, LTBP1, ENTPD1, HLA-C, IRF4, GZMB, TGFB1, STC1, CD7, THBS1, DUSP1, CASP8, BRD3, ZC3H12A, HLA-DQB1, S100A9, MFNG, CX3CL1, CXCR4, PMS2, EPCAM, TGFB2, NBN, A2M, PRR5, TNFRSF10B, TLR7, LAG3, SPRY4, BCL2, CD14, CD74, CD79A, H2AX, NFKB2, GLI1, MICA, LTB, TLR9, ZAP70, CD163, CTLA4, POLD1, CXCL3, GHR, IL17A, MMP1, CD8A, PPARGC1B, STAT4, RIPK1, PALMD, CD3E, IL2, IL11, TGFBR1, TYMS, TMEM140, TLR3, CXCL8, HERC6, IFITM2, GIMAP6, MGMT, KAT2B, VCAM1, SBNO2, DTX4, DLL1, CD80, CD58, HEY1, BIRC3, BIRC5, VEGFC, RAD51, CD79B, CDKN2A, CXCL14, NCR1, ACVR1C, SERPINA1, C7, CASP9, UBA7, CHUK, IL16, HIF1A, IFITM1, GPR160, DUSP2, CSF3, TP53, IL34, SRP54, LY9, B2M, NKG7, COMP, IFI35, PDCD1, KRAS, SLC1A5, CCND1, HLA-E, CXCR3, ICAM2, PIK3R1, COL5A1, ITGAE, SLAMF7, TAP1, CNTFR, DIPK2B, TNFRSF11A, LYZ, ADGRE1, CD40LG, GIMAP4, ISG15, PDK1, BATF3, HK1, MSH6, TRAF1, SELP, SLC7A5, TNFRSF10D, CCL21, CCL13, ANLN, PTGER4, PFKFB3, FZD8, CX3CR1, TNFRSF11B, HES1, SAMD9, BTLA, VHL, FADD, RASAL1, CD3D, MS4A1, IFT70A, PDZK1IP1, BNIP3L, PIK3R2, TIE1, TNFRSF25, SNAI1, FGF9, CD84, MFGE8, PNOC, FGF18, NOD2, TNFSF13, DDB2, CXCL10, ITGA6, TWIST2, CD28, TRAT1, FUT4, IL15, ARG1, CBLC, HAVCR2, HK2, CLEC5A, MAP3K8, CEP55, IL2RG, CXCL12, BRCA1, TNFRSF4, SIGLEC1, EXO1, IFIT3, E2F3, API5, NECTIN1, CD300A, IFNGR2, FAS, HSD11B1, TNFRSF14, ANGPTL4, COL17A1, TNFSF4, IER3, TAF3, IRF8, MTOR, APOL6, TNFSF13B, TPM1, VEGFA, NFATC2, ATF3, LOXL2, GOT1, SNCA, PRKACB, LCK, CD44, PTPN11, CXCR2, EGFR, ULBP2, F2RL1, NFAM1, NCAM1, RBL2, KIR2DL3, HMGB1, NFKBIA, PFKM, DEPTOR, PTGS2, MAGEC2, SPIB, EPM2AIP1, ELOB, NID2, WNT2, IFI16, HLA-A, TAP2, IL18, CASP1, SREBF1, TLR2, FYN, S100A8, BRD4, DTX3L, PDGFB, KIF2C, IFIH1, WNT4, HDAC11, TYMP, CTSW, PSMB5, HLA-B, ESR1, LGALS9, SLC2A1, GLUL, TNFRSF17, SMAP1, TGFB3, CD3G, KIT, JAK1, LILRA5, REN, IL6R, CD48, PIAS4, PARP9, ENO1, FBP1, P4HA2, CD40, APH1B, CXCL16, CCNE1, TNFRSF1B, FGFR1, FPR1, AXL, IRF2, IDO1, PIK3R5, COL11A2, CDH11, CXCR6, PLOD2, LRRC32, PRKAA2, BAMBI, THBD, PPARG, CCL18, FASLG, RPL7A, SFXN1, PKM, CCND2, HMGA1, P2RY13, IKBKG, ITGAM, NT5E, SELL, MAP3K12, TICAM1, FLT1, AXIN1, VEGFB, TNFRSF8, TNFRSF18, RELA, CD68, LILRB4, CSF2, HLA-DQA1, HLA-DOB, CXCL2, SERPINB5, PLA2G2A, CD38, NOS2, IL1A, LILRA1, NFKB1, GPSM3, GAS1, NLRC5, MRE11, NRAS, P4HA1, CD8B, PDCD1LG2, LAMC2, IFI6, PRKCA, IRF3, PARP12, CCNB1, AREG, APOE, IFI27, RICTOR, DAB2, ITGA4, PIK3CA, IFIT2, CCR2, LAIR1, CD244, IL4, CD6, ARG2, BBS1, GBP4, CENPF, TRIM21, KDR, OTOA, TWIST1, RB1, ALDOA, OAS1, IL21R, DKK1, TREM2, PECAM1, GLS, AKT1, EIF5AL1, MS4A4A, PVRIG, VSIR, ADM, RUNX3, GBP2, BAX, FCGR2A, FOXP3, GZMM, SOCS1, ROR2, CD209, SH2D1A, IL12RB2, INHBA, CCL20, STING1, TWF1, PLA1A, SOX11, BNIP3, PCK2, TLR8, CDC20, RAD51C, PRKX, WDR76, IL18R1, CD5, PF4, ANGPT1, WNT11, MMP9, TREM1, MMRN2, RPL23, IL22RA1, WNT5B, CSF1, ITGA1, IL32, THY1, CCL19, ITGAL, MS4A6A, KLRB1, OASL, ITPK1, OAS3, CCNA1, CCR5, PIK3CG, ICAM3, IHH, PSMB8, HLA-DMA, CD274, CCNO, CD70, CTNNB1, JAG2, MLANA, TNFSF18, IL24, ARID1A, BCL6B, FCGR1A, TNFSF9, RIPK3, CMKLR1, HLA-DMB, IRF7, PTPRC, LILRB2, MET, MAP3K7, JAK2, STAT1, PVR, TNFAIP3, APLNR, ZEB2, CLEC4E, CDC25C, NFKBIE, MAGEC1, TAPBPL, NFIL3, CXCL9, HLA-DOA, IL1B, NECTIN2, KIR3DL2, GZMH, DPP4, BBC3, IL1RN, PROM1, FCN1, IFNGR1, IFNA1, BMP2, IL10, MAGEA4, HDAC4, NOTCH1, MAGEA1, VTCN1
Column: ccr-24-2505_table_s11_suppts11.xlsx-Supplementary_Table_11-Unnamed_16; ccr-24-2505_table_s11_suppts11.xlsx-Supplementary_Table_11-Unnamed_24

Genes (740): CD3D, IFI6, FPR3, GIMAP4, PPARGC1B, ITGB2, PFKM, TPM1, HLA-DOB, CXCL6, STAT4, AREG, FADD, GLS, RUNX3, HLA-DRB5, LCK, TNF, SFXN1, CXCL12, ITPK1, IRF4, CNTFR, FLNB, SOX2, JAK2, ESR1, FBP1, KIR3DL2, STAT1, CCNB1, TYMP, TREM2, GLUD1, PDCD1LG2, MAGEA4, CXCR2, C1QA, CD8A, ALDOC, IDO1, NBN, HK2, PSMB8, S100A9, TNFSF10, GBP1, IFNGR2, CD86, IKBKG, OTOA, PSMB9, ITGB8, HLA-DQB1, PDGFRB, EOMES, BMP2, TNFRSF4, SIRPA, ADORA2A, UBE2T, SERPINH1, CASP1, TNFRSF1B, CDH1, VEGFB, IL32, BTLA, FYN, RIPK1, IFIT3, CXCL10, IL2RA, WNT4, CD74, CXCL16, NF1, CLEC5A, TNFRSF10C, HMGA1, CASP3, PTGER4, MAP3K12, PF4, CASP8, HLA-C, PGPEP1, CXCL11, BIRC3, IL11, BCL2L1, RORC, CENPF, TWIST1, IFITM2, BCAT1, PRR5, COL11A2, PFKFB3, KAT2B, ULBP2, HLA-A, OLFML2B, GZMM, RICTOR, MTOR, FLT1, LAMA1, ERO1A, A2M, EXO1, SERPINB5, CCNO, HELLS, WNT2, TREM1, HLA-DMA, MSH2, MICA, LGALS9, GNG4, NRAS, HDC, SOX11, TYMS, IRF8, TNFSF9, CX3CR1, MET, EGR1, PLA1A, CCL4, TNFRSF10D, PVR, SNCA, CD4, CCL18, BRCA1, IL18R1, PTCD2, DTX4, HNF1A, RBL2, CBLC, SIRPB2, NLRC5, BAMBI, CD69, DEPTOR, PIK3R5, NCAM1, IFI35, LIF, AKT1, PNOC, FCAR, MLH1, CD274, MYC, ROR2, HIF1A, PLOD2, CMKLR1, DUSP5, CD40LG, LILRA1, TNFRSF8, CSF1, CDH11, TGFB1, API5, MAGEA12, NFKBIA, MRC1, KIR3DL1, RB1, CXCL5, LAMB3, IKBKB, RAD50, BIRC5, NOTCH2, ZC3H12A, WNT10A, CD300A, DNMT1, RAD51, C5, RELA, P4HA2, ZEB2, ARID1A, TSLP, COL4A5, ISG15, JAK3, BNIP3, RPL23, KLRK1, PKM, CEACAM3, CTNNB1, OAS3, C2, MAP3K5, EIF2B4, HK1, TLR3, CXCR3, VEGFC, SELP, INHBA, CTSS, HDAC11, VHL, TNFSF13, BBC3, FANCA, PVRIG, PLA2G2A, MMP7, LILRB4, CXCL2, CCL22, IL6R, HSD11B1, CCL5, CLEC7A, TRAT1, FZD9, ITGB3, GLUL, WNT7B, HLA-DRB1, CD244, IL2, CD163, C1QB, CD209, PRKX, CD6, PCK2, IL6, CSF3R, MARCO, PDCD1, FCGR2B, ZAP70, BRD4, VEGFA, GPR160, MELK, CD2, RASGRF1, CD1C, APOE, FAS, NFAM1, ITGAL, TNFRSF14, DKK1, ICAM1, POLD1, IL24, MAML2, NID2, TNFRSF25, CD3E, DTX3L, CTAG1B, CSF3, DDB2, TP53, ICAM2, GZMA, WNT3A, APOL6, HDAC3, CD70, CTSW, REN, JAG2, ADM, CD36, CD14, CD247, IL16, TAP1, EZH2, TLR8, CCR4, CD8B, CCND3, CD44, ANGPTL4, ITGAE, MAGEC2, TNFRSF18, ID4, ACVR1C, ZEB1, CCND2, CDKN2B, CD48, PPARG, HLA-DPB1, HLA-DPA1, LAMC2, CD96, BLM, STING1, MX1, OAS1, IL34, KRAS, NEIL1, PIK3R1, CD27, GZMK, FOSL1, PMS2, STAT2, TAPBP, IL21R, CDH5, IL17A, IRF2, S100A8, SOCS1, MMP1, ANGPT1, TIE1, IFIT2, CD68, PDGFB, HMGB1, LAG3, CDK6, IL1R2, TNFSF13B, IL15, BRD3, IGF2R, UBE2C, BCL2, E2F3, TNKS, CLEC4E, GBP2, FZD8, LDHB, CDC25C, TAPBPL, BAX, APC, SLC11A1, EPCAM, GAS1, SMAD5, IL10RA, HDAC5, RELN, BRIP1, SRP54, WNT2B, TNFSF4, FCGRT, IFITM1, IL10, H2AX, DUSP1, CD58, TLR5, NLRP3, NFKB2, KIT, ADAM12, LDHA, VCAM1, ARG1, DLL1, RPTOR, ATM, NFIL3, FSTL3, IFNA1, TNFRSF1A, TLR1, GLI1, RRM2, IL7R, HERC6, AXIN1, LILRA5, ICOSLG, FGFR1, C7, TNFRSF17, CXCL8, CDKN2A, CST2, CXCL13, GPC4, CCL7, MAP3K8, CD40, IL4, LOXL2, PSMB5, CCL14, TNFAIP6, WDR76, CDKN1A, S100A12, RPL7A, LAIR1, ERBB2, APH1B, P2RY13, CD28, BBS1, TCL1A, TNFRSF9, MXI1, SBNO2, NCR1, PRKAA2, EIF2AK2, MS4A6A, STC1, THBS1, GBP4, VCAN, TGFBR1, MRE11, BNIP3L, IL18, COXFA4L2, FOXP3, LTB, MAGEA1, STAT3, PTGS2, FPR1, OASL, CHUK, PDZK1IP1, CGAS, DAB2, RSAD2, FGF13, GPSM3, IHH, FCN1, EIF5AL1, THBD, F2RL1, TWIST2, BCL6B, LRRC32, DLL4, RASAL1, PECAM1, TNFRSF11A, CXCR6, ROCK1, SOX10, PRKCA, DUSP2, ICAM5, CXCR4, MICB, WNT5B, SYK, LY9, CYBB, IFT70A, FUT4, TRAF1, IFNG, HDAC4, KLRD1, CXCL1, TRIM21, GOT2, HAVCR2, PTPN11, IFIT1, ITGAX, NT5E, TCF3, IL1RN, TAP2, SELL, IRF1, CCL21, SPP1, CSF2RB, TLR4, SELE, CD5, PRF1, MAPK10, SGK1, IL22RA1, B2M, P4HA1, CTLA4, HEY1, ICAM3, KIR2DL3, C5AR1, LTBP1, TLR7, IRF5, VTCN1, TWF1, MMRN2, HLA-E, SMAP1, ITGAM, TLR9, PRLR, BRCA2, ITGA4, PSMB10, SLC7A5, CLEC14A, JAG1, CPA3, EGF, SFRP1, ALDOA, MYD88, BATF3, NECTIN2, RPS6KB1, TPI1, APLNR, CCR5, PIK3R2, NOS2, DEFB134, TGFB3, MFNG, CASP9, PROM1, TNFSF12, JAK1, PALMD, FASLG, RIPK2, TBX21, NECTIN1, HLA-F, NKG7, GMIP, IRF9, CCND1, ITGAV, MYCT1, RELB, CDH2, LY96, MAP3K7, WNT5A, GIMAP6, PDGFA, CD47, TIGIT, HLA-DRA, MMP9, MLANA, BAD, CCL13, CXCL14, IL2RB, TGFB2, AXL, PDK1, SNAI1, IRF3, CCNE1, HLA-DQA1, ADGRE1, CCNA1, TNFAIP3, MAGEB2, CD79A, EDN1, ENO1, ITGA1, PIK3CD, ARNT2, KDR, PTPRC, SLC2A1, COL5A1, LILRB2, PC, ELOB, MAGEC1, COL6A3, ITGA6, SHC2, SAMD9, PARP4, THY1, CCL8, SPRY4, NFKBIE, ANLN, CD276, CDKN1C, SIGLEC5, COL11A1, FCRL2, CEBPB, HLA-B, RNLS, DPP4, MFGE8, IFIH1, NFKB1, CCL19, CEP55, CD79B, HRAS, EIF4EBP1, PRKACB, IFI27, SPIB, IRF7, TMEM140, TNFSF8, SLC16A1, TGFBR2, CD38, NOD2, OAS2, HES1, RAD51C, FCGR2A, LYZ, GZMH, PARP12, GZMB, TAF3, ATF3, COL17A1, CES3, MKI67, SAMSN1, PIAS4, CD3G, FCGR1A, IFNGR1, IL12RB2, SIGLEC1, ANGPT2, EPM2AIP1, BLK, SLAMF7, TICAM1, ICOS, NFATC2, ARG2, IL33, CDK2, CDC20, IL1B, KLRB1, CSF2, ITGA2, MS4A4A, ENTPD1, CD7, HLA-DOA, HLA-DQA2, VSIR, SREBF1, CSF1R, MS4A1, FGF9, BID, TDO2, CCR2, CD84, CRABP2, LILRA3, WNT11, TNFSF18, FAM124B, TNFRSF10B, GOT1, CCL20, PTEN, CXCL3, SERPINA1, PIK3CG, SH2D1A, GNLY, CD19, OLR1, AQP9, KIF2C, NOTCH1, TNFRSF11B, DIPK2B, IER3, IFNAR1, TBXAS1, IL1A, TLR2, IFI16, CX3CL1, EGFR, GHR, MS4A2, IL11RA, PARP9, NGFR, SLC1A5, SIGLEC8, MSH6, UBA7, HCK, HLA-DMB, MGMT, FAP, COMP, SFRP4, FGF18, RIPK3, ROBO4, CCL2, CXCL9, IL2RG, CD80, PIK3CA
Column: ccr-24-2505_table_s11_suppts11.xlsx-Supplementary_Table_11-Unnamed_32

Paper: PMC11831109 (part 2 of 2)
